Paper: PMC10712435
Gene lists read by software from the paper's tables and supplementary files (Rummagene). Names were converted to human gene symbols, whatever the organism studied; row order is not kept.

Column: INMD-1-e20230016-s003.xlsx-Sup_table-1-Unnamed_3
Caption: Three multiplexed assay panels were used in this study (as listed in Supporting Information **S3**)  Supporting Information S3  Click here for additional data file
Genes (6): CD163, CD24, CD40, GJA1, NRCAM, TMEM119
